Gene lists read by software from the paper's tables and supplementary files (Rummagene). Names were converted to human gene symbols, whatever the organism studied; row order is not kept.

Genes (226): GABARAPL2 SCG5 TUBA1C EBP HNRNPUL2 SMIM7 POLR2J GSTO1 ORMDL1 TXN2 IBTK RPS27L EPDR1 SNRPD1 HSPE1 SRPRB UBE2J2 ACTB SRP14 POPDC3 IL13RA1 ARF5 COQ4 SYNGR2 NDRG3 SNRNP35 PPDPF SMARCD2 FKBP2 ATP6V1F UBL5 RPL8 HSP90AA1 SUMF2 ATP5MG RAB21 DYNC1H1 B4GALT1 YWHAQ TSSC4 VMA21 AAMDC ATP6V1G1 LAMTOR5 MED8 UQCRH SREK1 NME4 PCBP2 COA4 DCBLD2 ARPC4 XPO1 PSMD8 OSTC SHMT2 NDUFB9 NDUFS6 SEC22B TMSB4X ELOVL1 NBEAL1 PDCD5 HMOX1 NDUFA5 FARSB CRCP MIEN1 COA7 CTTN FDX2 NPC1 ATP6V1D ABRA AKAP12 SPTBN1 PARL COX7A2L EIF2S3 MKLN1 CINP ENDOG COX5B CPT1A CCT3 SHISA5 CIAO2A RPS20 UBE2H SGTA CYSTM1 PLEKHJ1 NDUFA2 FAM91A1 PARK7 CALML4 COMMD1 ATP5PF DYNLL2 MAPK1IP1L NHP2 ATF4 RNF121 CSNK1A1 WDR83 SFXN4 MEA1 STAT6 S100A11 SRP72 GDI2 OTUD5 CD74 AUP1 EIF4EBP1 GPS2 CTSA CHP1 TMED3 RGS6 DAP ERP29 TOX4 VPS41 KPNB1 CCDC107 SF3B2 DSTN BLOC1S2 RRM2 MRPL27 ZNF543 PLIN3 RPL14 TPM1 FLOT1 RPL15 RETSAT MED10 COX7A2 TUBA1B RPS9 CNOT11 KATNBL1 GPX4 SOD1 CDC42 TMA7 H3-3B DCAKD NDUFS5 BRI3 RNF7 HDHD2 UQCC2 SIKE1 SLC50A1 NDUFV2 RGL2 MRPL11 RAB5A OLA1 PSMG3 LRFN5 GNG12 MRPL12 TTC19 SLC16A1 PSMC3IP RRP36 GJC1 RRAS RPS6KB2 MAPK6 NUP43 ITGB3 LSM14B CHCHD10 PTP4A1 MPDU1 OAZ1 SLC25A11 LTBR PCLO TXN RPL36AL PRKAG1 TRA2A CCT6A PLP2 R3HDM1 WAC KDSR RPL26 NDUFAF8 SKP1 REXO4 PGRMC2 GFER GLRX5 TRIM44 MZT2B ANKRD35 CENPW CCND1 SNRPA ECHS1 NPM3 NME1 TNNT1 SNRPF TSPYL1 C11orf91 NUPR1 PNKD MRPS6 PEA15 SAP18 DNAJB2 TNPO2 ATP5IF1 RPL28 COPS9 CTCF STOM CLTA
Column: supp_gad.335836.119_Supplemental_Table_S1.xlsx-R521C-enriched_RNAs-Gene
Caption: Supplemental Material

Genes (127): ZFAND4 TMEM144 CHD1 PIM1 GGACT UCP3 LIN54 NRIP2 FRRS1 ASIC5 ASB8 ADM2 RHOB KIDINS220 OLFML2B SYNE3 IFT27 ANO7 ZKSCAN4 RPL17 TMEM128 RNASET2 SRRM1 SCFD1 EML6 MAP2K6 HOMEZ CCDC183 MCM10 GSTT2 DRD4 FRAT1 UFSP1 HPF1 RAB23 FGF10 WDFY4 MEX3A ZNF474 SLC41A3 THBD GGN GOSR1 RSF1 VAV3 SLC7A14 LIPT1 CX3CR1 PHLPP1 AK9 DDX10 PGAM1 ETV6 CCNP GPSM3 PCDH9 ARSK C21orf58 FBXO2 ZNF594 RAB39A NSUN5 MINDY2 MYCL FAM111B TNNC2 TACR2 DALRD3 DUSP28 PSPN PPP1R3D HECW2 REV1 SLC35G2 CFAP184 GTF3C4 SNX20 SNORC LIPE RELL1 KRT75 XPC VILL C2CD5 HIPK4 PEAR1 MAP2 ABCA7 SERPINA1 ZFYVE28 CELSR2 NLGN4Y ME3 ELP4 SOX13 RPP25 TXNRD3 VMO1 SLC38A8 CYTH4 UEVLD DHTKD1 PER2 CIP2A GK3 FERMT1 TUSC3 ADCY10 INTS14 PI4KA TAMALIN KIAA0586 AAMP SETMAR PRPH C2orf76 MST1 H2BC5 HHAT THAP10 TBX1 CNN1 SPIN4 CDK5RAP3 SH2D6 CARD9 TMEM230
Column: supp_gad.335836.119_Supplemental_Table_S2.xlsx-R521C-depleted_RNAs-Gene
Caption: Supplemental Material

Paper: PMC7263147
